Paper: PMC13616830
Gene lists read by software from the paper's tables and supplementary files (Rummagene). Names were converted to human gene symbols, whatever the organism studied; row order is not kept.

Column: CPR-9999-e70279-s001.docx-0-Gene_symbol
Genes (14): ALDH1A1, CD44, CHD4, HK2, LDHA, MSI1, MYC, PDK1, PKM, POU5F1, SLC2A1, SNAI1, SRC, TWIST1
